Paper: PMC7956911
Gene lists read by software from the paper's tables and supplementary files (Rummagene). Names were converted to human gene symbols, whatever the organism studied; row order is not kept.

Column: v1.xml-Table_2-Symbol
Genes (9): CD163 CHI3L1 GDF15 IL2RA KDR TIMP1 TNFRSF11B TNFRSF1B VCAM1
